Paper: PMC12574800
Source: Rummagene, which extracts columns of genes from supplementary tables. Genes are given as human symbols even where the study used another organism, and not in the table's order.

Column: 2359-4292-aem-69-06-e250211.nxml-Table_1-Family_member; 2359-4292-aem-69-06-e250211.nxml-Table_2-Family_member
Genes (7): ATP5PF, F2, F3, F5, F7, F8, F9
